Paper: PMC11195049
Gene lists read by software from the paper's tables and supplementary files (Rummagene). Names were converted to human gene symbols, whatever the organism studied; row order is not kept.

Column: media-1.xlsx-Table_S1-Table_S1
Genes (255): ABCA7 ABCG4 ADAM9 ADD1 ADORA2A AFAP1L1 ALDOC AMPH ANK3 ANKRD53 APLP1 APLP2 ARL3 ARL4D ARL6IP5 ATP1B1 ATP6V0B ATP6V0C AUTS2 B9D1 BBLN BMP4 C1D C1orf122 CABP5 CADM1 CADPS CCND3 CDK14 CHMP6 CITED2 CKB CKMT1A CKMT1B CLDN5 CLSPN CLSTN2 CLUL1 CNGA1 CNGB1 COLEC12 COTL1 COXFA4 CPE CPLX3 CPLX4 CRABP2 CREG1 CROT CTSD CYFIP2 DAXX DCT DDC DDRGK1 DGKD DISC1 DMD DNAJB11 DPP3 DPYSL3 DTX3 EGR1 ELOVL2 ELOVL4 ENO2 EZR F5 FABP7 FAM107A FAM124A FHL2 FIRRM FRMPD2 GABARAPL1 GABRR3 GALNT2 GDF10 GEM GLB1L2 GNAT1 GNB1 GNG13 GNGT1 GNGT2 GPC5 GPR137B GPR160 GRIK2 GRK1 GSKIP H2AJ H2AX HCN1 HES6 HIGD1A HMGN1 HMGN2 HOATZ HPRT1 HSBP1L1 ICA1 IFI27L2 IMPDH1 IMPG1 INA IPO13 JUND KCNIP2 KCNIP4 KCNV2 KCTD7 KLHL18 KLK10 LAPTM4B LAYN LBH LENG8 LGALSL LGI4 LIMK2 LRRC24 LRRIQ1 MACIR MAGEH1 MBNL1 MECR MEGF11 MET MFGE8 MFNG MPP4 MT1X MTHFD2L MXRA7 NCKAP5 NEUROD1 NGRN NIPAL1 NME1 NME1-NME2 NME2 NNAT NPDC1 NR4A1 NRL NT5E PAQR4 PCBP3 PCDHAC2 PDE6B PDE6G PDZRN3 PFKP PHYHD1 PIGB PIP4K2C PITPNC1 PLCD3 PLCD4 PLEKHB1 PLK2 PPARA PPEF2 PPM1H PPP2R2B PRCD PROM1 PSMG1 PTP4A1 PTPN18 PTPRM PTPRN PTPRZ1 RAB3A RABL3 RACGAP1 RASSF2 RAX2 RBP3 RCVRN RD3 REEP6 RGS2 RGS9 RGS9BP RHBDD2 RIMS2 ROBO3 ROM1 RP1 RRAS2 RS1 RTBDN SAMD11 SAMD7 SCG3 SEC14L2 SELENOK SELENOP SEPTIN4 SERF1A SERF1B SERINC4 SETD3 SETD7 SGIP1 SGTA SIL1 SIX3 SLC25A5 SLC2A11 SLC35B1 SLC40A1 SLCO4A1 SLIT2 SNCB SORBS2 SORT1 SPCS1 SPINK4 SPTBN1 ST6GALNAC2 STK32B SVIP SYTL4 TAFA4 TEX261 TLE4 TLL1 TMCC2 TMEM219 TMEM233 TMEM54 TMEM91 TPD52 TPI1 TRIB1 TRIM36 TSC22D1 TSPAN13 TSPAN7 TTYH1 UBAP1L UBE2E3 UBE2F UNC119 UPB1 USH2A VAV3 VOPP1 VTN YBX3 ZNF593 ZPBP

Column: media-1.xlsx-Table_S1-Differentially_expressed_genes_for_low_resolution_rod_clusters_LR_ER
Genes (256): ABCA7 ABCG4 ADAM9 ADD1 ADORA2A AFAP1L1 ALDOC AMPH ANK3 ANKRD53 APLP1 APLP2 ARL3 ARL4D ARL6IP5 ATP1B1 ATP6V0B ATP6V0C AUTS2 B9D1 BBLN BMP4 C1D C1orf122 CABP5 CADM1 CADPS CCND3 CDK14 CHMP6 CITED2 CKB CKMT1A CKMT1B CLDN5 CLSPN CLSTN2 CLUL1 CNGA1 CNGB1 COLEC12 COTL1 COXFA4 CPE CPLX3 CPLX4 CRABP2 CREG1 CROT CTSD CYFIP2 DAXX DCT DDC DDRGK1 DGKD DISC1 DMD DNAJB11 DPP3 DPYSL3 DTX3 EGR1 ELOVL2 ELOVL4 ENO2 EZR F5 FABP7 FAM107A FAM124A FHL2 FIRRM FRMPD2 GABARAPL1 GABRR3 GALNT2 GDF10 GEM GLB1L2 GNAT1 GNB1 GNG13 GNGT1 GNGT2 GPC5 GPR137B GPR160 GRIK2 GRK1 GSKIP H2AJ H2AX HCN1 HES6 HIGD1A HMGN1 HMGN2 HOATZ HPRT1 HSBP1L1 ICA1 IFI27L2 IMPDH1 IMPG1 INA IPO13 JUND KCNIP2 KCNIP4 KCNV2 KCTD7 KLHL18 KLK10 LAPTM4B LAYN LBH LENG8 LGALSL LGI4 LIMK2 LRRC24 LRRIQ1 MACIR MAGEH1 MBNL1 MECR MEGF11 MET MFGE8 MFNG MPP4 MT1X MTHFD2L MXRA7 NCKAP5 NCOR2 NEUROD1 NGRN NIPAL1 NME1 NME1-NME2 NME2 NNAT NPDC1 NR4A1 NRL NT5E PAQR4 PCBP3 PCDHAC2 PDE6B PDE6G PDZRN3 PFKP PHYHD1 PIGB PIP4K2C PITPNC1 PLCD3 PLCD4 PLEKHB1 PLK2 PPARA PPEF2 PPM1H PPP2R2B PRCD PROM1 PSMG1 PTP4A1 PTPN18 PTPRM PTPRN PTPRZ1 RAB3A RABL3 RACGAP1 RASSF2 RAX2 RBP3 RCVRN RD3 REEP6 RGS2 RGS9 RGS9BP RHBDD2 RIMS2 ROBO3 ROM1 RP1 RRAS2 RS1 RTBDN SAG SAMD11 SAMD7 SCG3 SEC14L2 SELENOK SELENOP SERF1A SERF1B SERINC4 SETD3 SETD7 SGIP1 SGTA SIL1 SIX3 SLC25A5 SLC2A11 SLC35B1 SLC40A1 SLCO4A1 SLIT2 SNCB SORBS2 SORT1 SPCS1 SPINK4 SPTBN1 ST6GALNAC2 STK32B SVIP SYTL4 TAFA4 TEX261 TLE4 TLL1 TMCC2 TMEM219 TMEM233 TMEM54 TMEM91 TPD52 TPI1 TRIB1 TRIM36 TSC22D1 TSPAN13 TSPAN7 TTYH1 UBAP1L UBE2E3 UBE2F UNC119 UPB1 USH2A VAV3 VOPP1 VTN YBX3 ZNF593 ZPBP

Column: media-1.xlsx-Table_S2-Table_S2
Genes (67): ACKR3 AGT AIPL1 CCDC136 CHN2 CHRM3 CNGB3 CNTN1 CPLX2 CROT CTSH EEF1A1 ESAM GNGT2 GUK1 HDDC2 HHIP ISL2 KCNAB1 KCND3 KCNH6 LMO4 MAP2 MCF2L2 MEGF10 MFGE8 MUC19 MYL4 NEUROG1 NME1-NME2 NOL4 NRXN3 OLFM1 OPN1SW PCMTD1 PDC PPARGC1A PPP1CC PRDX1 RBP4 RPL23A RPLP0 RPS19 RPS27 RPS27A RPS29 RPS3A RS1 RXRG SCG2 SEZ6L SFXN2 SLC40A1 SOCS2 SPINK4 SPON2 TAFA4 TBX2 THBS4 THRB TMEM215 TMEM51 TRIB1 TXNIP UBAP1L UPB1 ZPBP

Column: media-1.xlsx-Table_S2-Differentially_expressed_genes_for_low_resolution_cone_clusters_S_LM
Genes (68): ACKR3 AGT AIPL1 CCDC136 CHN2 CHRM3 CNGB3 CNTN1 CPLX2 CROT CTSH EEF1A1 ESAM GNGT2 GUK1 HDDC2 HHIP ISL2 KCNAB1 KCND3 KCNH6 LMO4 MAP2 MCF2L2 MEGF10 MFGE8 MUC19 MYL4 NEUROG1 NME1-NME2 NOL4 NPBWR1 NRXN3 OLFM1 OPN1SW PCMTD1 PDC PPARGC1A PPP1CC PRDX1 RBP4 RPL23A RPLP0 RPS19 RPS27 RPS27A RPS29 RPS3A RS1 RXRG SCG2 SEZ6L SFXN2 SLC40A1 SOCS2 SPINK4 SPON2 TAFA4 TBX2 THBS4 THRB TMEM215 TMEM51 TRIB1 TXNIP UBAP1L UPB1 ZPBP

Column: media-1.xlsx-Table_S3-Table_S3; media-1.xlsx-Table_S3-Differentially_expressed_genes_for_late_vs_early_maturing_L_M_cone_populations
Genes (53): ANKRD29 ASMT C6orf132 CCDC136 CGREF1 CHAC2 CRISP2 CST6 DAW1 DKK1 DPP4 ELOVL3 FABP6 FRMD3 GLYATL1 GUCA1C GYG1 HOATZ ICA1 IFI6 IGSF5 KCNIP4 KRTDAP MATN2 MISO1 MYL4 NAAA NPFF NPM2 NPVF NXNL1 OPN1LW OPN1MW OPN1MW2 OPN1MW3 PCP4 PLA2G5 PLK5 PPEF2 PPIC PSKH2 RGR RGS9 RNF144B RSPH1 SCG2 SLC37A1 SPAG17 SPATA20 TMEM35B TMEM63C TNNT3 TTR

Column: media-1.xlsx-Table_S6-Table_S6
Genes (768): AAK1 AARS1 ABCA4 ABCC8 ABHD10 ABHD16A ABHD8 ACAT1 ACOT7 ACOT8 ACSL6 ACTB ACTC1 ACY1 AGTRAP AHI1 AIG1 AIPL1 ALDOC AMN1 ANKH ANKRD33 ANKRD53 ANO2 ANTKMT AP3S1 APBB3 ARG2 ARHGDIG ARL2 ARL4C ARL4D ARL6 ARL6IP5 ARMC5 ARMC9 ARMCX6 ARMH3 ARPC1A ARPIN-AP3S2 ARV1 ASCL1 ASIC1 ATOH7 ATP11A ATP2C1 ATP5F1A ATP5F1E ATP5MC1 ATP6V1A AUP1 B3GAT2 BABAM2 BACH2 BAP1 BEX5 BLACAT1 BLOC1S1 BMPR1B BPGM BRD7 BRICD5 BRINP1 BTBD8 C11orf71 C1GALT1C1 C1QTNF4 CA2 CABP4 CACNA2D4 CADPS CALD1 CAMTA1 CCDC136 CCDC32 CCDC93 CCPG1 CCT6A CD59 CDC42SE2 CDCA3 CDH23 CDK10 CDK16 CDK6 CDK7 CDK8 CEBPD CEP83 CERCAM CFAP418 CFC1 CFC1B CFDP1 CGREF1 CHCHD1 CHML CHMP2A CHRNA1 CHST8 CHURC1 CHURC1-FNTB CIB1 CIBAR1 CILK1 CISD1 CKMT1A CKMT1B CLK1 CLMB CLMN CLN3 CLNS1A CLTB CMPK1 CNGB1 CNGB3 CNIH1 CNN3 COBL COG7 COL5A1 COMMD5 COPS8 COX14 CPLX3 CPLX4 CRABP1 CRABP2 CREG1 CSNK1A1 CSNK2A3 CTNNBIP1 CTU2 CYB561 CYB5B DAPL1 DCLK1 DCPH1 DCX DDA1 DDAH1 DDT DDTL DDX19A DDX19B DDX25 DDX49 DERL3 DICER1 DKC1 DKK3 DLL3 DMAC1 DNAH14 DNAJA4 DNAJB11 DNAJC25-GNG10 DNAJC9 DNM1L DOCK3 DOCK8 DPAGT1 DPCD DPH2 DPH3 DPP3 DPP6 DST DTNBP1 DTX3 DUSP14 DUSP2 DUSP26 DYNLT1 E2F4 ECHDC2 ECHDC3 ECHS1 EDIL3 EEF1A1 EEF2KMT EGFLAM EI24 EIF1AX EIF2B1 EIF3A EIF4EBP1 ELAVL4 ELOVL1 ELOVL2 ELP5 EMB EMC10 ENC1 ENDOG EPCAM EPHA7 EPS15 EPS8 ERRFI1 ETFBKMT ETNK2 EVL EXOC2 EYS F10 FABP7 FADS1 FADS2 FAHD2B FAM107A FAM124A FAM78B FARP2 FBXL5 FCF1 FDFT1 FGFBP3 FGFR1OP2 FLACC1 FMC1 FMN2 FOXP2 FSTL1 FUNDC1 FXYD6 FYN FZD5 GAA GABRG2 GATD1 GEM GEMIN2 GGH GJD2 GLDC GLRX GLRX5 GNB3 GNB4 GNGT2 GON4L GOT1 GPC5 GPM6B GPR108 GPR146 GRAMD1C GRIK2 GRIK3 GRM6 GRSF1 GSTM2 GTF2F2 GTF2H5 GUCA1A H2AJ H2AX H3-3B H4C12 HACE1 HAGH HAGHL HCN1 HDAC9 HDDC2 HEG1 HES4 HIGD2A HMBS HMGN2 HNRNPA1 HNRNPA1L2 HNRNPA1L3 HOOK1 HOXA1 HP1BP3 HPRT1 HS3ST3B1 HSD11B1L HSD17B7 HSPB8 IARS1 IDI1 IER3IP1 IFI16 IFI27 IFITM2 IFITM3 IFT22 IGF2BP3 IGFBP2 IGSF21 IL13RA1 IMPDH1 IMPG1 IMPG2 INPP5A INSIG1 IPPK IQCK IRF9 ISOC2 ITGB1 ITPK1 JMJD7 KATNBL1 KBTBD4 KCNF1 KCNIP4 KCNN3 KCNV2 KDELR2 KIAA2013 KIF21A KIF5C KPNA2 KPNA3 KPTN KREMEN2 LAPTM4B LBH LDHB LEMD1 LGALSL LGI4 LGMN LHX3 LHX9 LIMCH1 LIN7B LIN9 LLGL2 LMO4 LMOD1 LRATD2 LRCH1 LRIT3 LRP5 LRRC4C LRRC63 LRRN3 LUC7L3 LURAP1L LY6E LYPLAL1 LYRM4 M6PR MAGIX MAK MANEAL MANF MAOB MAP1B MAP2 MAP4K3 MATCAP1 MATK MATN2 MCM2 MCRIP2 MDK MED1 MEF2C MESP2 MEST METAP2 METTL1 MFAP3L MFAP4 MFSD1 MGARP MICU3 MINPP1 MISFA MKNK1 MLEC MMAB MOAP1 MOGS MOK MPHOSPH6 MPP4 MREG MRLN MRPL27 MRPL32 MRPL33 MRPL36 MRPL47 MRPS18B MRPS21 MRPS24 MSR1 MT1F MT1X MT2A MT3 MTRR MVB12A MVP MXRA8 MYCN MYH10 MYL5 MYL6B MYLK NAB2 NAV2 NCBP2AS2 NCCRP1 NCOA4 NDRG3 NDUFA6 NDUFA8 NDUFV2 NECAB2 NEK11 NFKBIB NFS1 NICOL1 NINL NIPAL1 NME1-NME2 NME2 NME3 NME7 NMRK1 NMT1 NOS1AP NPFF NPIPB15 NPTX1 NT5C2 NTM NTNG2 NXPH4 OGDHL OLAH OLFM1 ONECUT1 OPRD1 OXLD1 P4HA2 PACSIN1 PAFAH2 PAK3 PALB2 PALMD PARP2 PCBD1 PCDH20 PCSK2 PCYOX1 PDC PDE6G PDE6H PDLIM4 PDZRN3 PEG3 PGM3 PGRMC1 PHACTR2 PHF19 PHLDA1 PHYHD1 PIGM PIGP PIGQ PIP4K2C PIPOX PITPNB PITPNM2 PKIA PLA2G12A PLEKHB1 PLEKHB2 PLK3 PLK5 PLOD1 PLPP1 PLPPR3 PLPPR4 PLTP PNCK PNMA8A PNN POLDIP2 POLE4 POLR1H POM121C POP5 PORCN PPA1 PPFIBP2 PPM1H PPP1R14B PPP1R16A PPP2R2B PPP2R3C PPP2R5C PPP4R4 PPP6R1 PRDX1 PRDX4 PRELID2 PRICKLE2 PRKCD PROM1 PRPSAP2 PSD3 PSKH2 PSMD6 PSMG1 PTCH1 PTGES2 PTPN13 PTPRE PTPRK PTPRN2 PUS7L PYROXD1 PYY QNG1 RAB1A RAB31 RAB3A RAB5IF RABGAP1 RACGAP1 RAD17 RASSF1 RAX2 RBIS RBP3 RCN1 RCN2 RCVRN RGR RGS11 RHBDL3 RHNO1 RIMS1 RIMS2 RNASET2 RNF141 RNF157 RNF183 RNF5 RNF6 RNLS RORA RP1 RPE RPL10 RPL13A RPL17-C18orf32 RPL18A RPL23A RPL36AL RPLP0 RPLP1 RPS27 RRAD RRAGD RSPO2 RTBDN RTN1 RTN4RL1 RUFY2 RXRG S100A6 SALL3 SARNP SCD5 SCG3 SCN3B SDHB SDK2 SEMA4F SEMA4G SERF1A SERINC3 SERPINB6 SERTAD2 SETD7 SF1 SFRP2 SFXN3 SFXN4 SH3BGRL2 SH3GL2 SH3PXD2A SIGIRR SIL1 SIRAL1 SIRPA SKIC8 SLC12A5 SLC16A9 SLC1A2 SLC1A7 SLC20A1 SLC24A2 SLC25A17 SLC25A24 SLC25A39 SLC29A3 SLC2A11 SLC39A14 SLC44A1 SLC6A6 SLC6A8 SLC8A1 SMAD4 SMARCD3 SMIM30 SMTN SNCB SNF8 SNRPC SNRPD3 SNRPF SNX3 SORCS2 SPARC SPATA2L SPATS2L SPECC1 SPG21 SPINT2 SPIRE1 SPON2 SPTAN1 SPTBN4 SQLE SRBD1 SRGAP2B SRPK2 SRSF2 SSBP1 SSBP3 SSTR2 ST8SIA1 STARD10 STARD3NL STARD7 STAT6 STAU2 STK38 STK40 STMN2 STX16 SULT1C4 SUMO3 SURF1 SURF4 SUSD1 SUZ12 SVIP SYNDIG1 SYPL1 SYS1 TAFA4 TAFA5 TAGLN3 TCEAL8 TCP1 TDRD3 TDRD9 TENT4B TIMM10B TMED3 TMEM101 TMEM14A TMEM17 TMEM179B TMEM244 TMEM256 TMEM54 TMOD3 TMSB15A TNPO1 TOP1MT TOR1AIP2 TP53I11 TPBG TRAPPC4 TRH TRIM24 TRIM28 TRMT44 TRMT9B TRPV2 TSEN34 TSPAN18 TSPAN33 TSTD1 TTC1 TTC39C TTN TUBA4B TUBGCP4 TUSC3 TXLNG TZMP1 UAP1 UBA1 UBA5 UBAP1L UBE2L6 UBE2N UBE2NL UBE2Q1 UBE2T UCHL3 UNC119 UNC45A UNC50 UQCRC2 UQCRH UQCRHL UROD USB1 USP10 USP49 VAT1 VHL VKORC1L1 VMA12 VPS29 VTI1B VTN WBP1 WDR1 WDR54 WDR77 WDTC1 XPC XRN2 YBEY YBX1 YIF1B ZBTB18 ZBTB25 ZBTB7A ZCCHC12 ZDHHC2 ZDHHC22 ZFAND4 ZFR ZFR2 ZIC2 ZKSCAN5 ZNF134 ZNF140 ZNF17 ZNF239 ZNF385D ZNF574 ZNF580 ZNF71 ZNF749 ZNF84 ZNG1A ZNG1B ZNG1E

Column: media-1.xlsx-Table_S7-Table_S7
Genes (604): ABCA1 ABCA4 ABHD12 ABHD14A ABHD15 ACAT1 ACOT7 ACTC1 ACYP2 ADHFE1 ADI1 ADISSP AIG1 AKAP13 ALG3 AMPD2 ANAPC13 ANP32B ANXA4 APBB1 APLP1 APMAP APOO APP APRT ARC ARL2 ARL6IP5 ARMC9 ASPM ATCAY ATF4 ATG10 ATOX1 ATP1B2 ATP2B1 ATP5F1A ATP5MC1 ATP5MC2 ATP5ME ATP5MG ATP6V0D1 ATP6V0E2 ATP6V1B1 ATP6V1B2 ATP6V1F ATP8A2 B3GAT2 B4GAT1 BAG1 BASP1 BAZ2B BBS2 BCL2L11 BEX1 BEX2 BEX3 BEX4 BSCL2 BTG1 C11orf96 C1QBP C1orf122 C1orf53 CA2 CABP2 CABP5 CANX CASZ1 CCDC141 CCDC60 CCDC74A CCDC82 CCDC88C CCNG2 CCNJL CCT3 CD200 CD63 CDKN1C CEP112 CERCAM CERKL CFAP36 CFL1 CHGA CHMP2A CITED4 CKAP4 CKMT1A CKMT1B CLTB CLXN CNGA3 CNGB1 CNTFR CNTN1 COL16A1 COMMD6 COTL1 COX6A1 COX7C CPLX2 CPLX3 CPLX4 CRABP2 CRB1 CRMP1 CRYBG3 CRYZ CS CSRNP3 CXADR CYCS CYFIP2 CYP27A1 DAND5 DAP3 DCT DCTD DDIT4 DDOST DDX17 DHRS7 DIPK1B DIXDC1 DLL3 DNAH14 DNAJA1 DNAJB11 DNAJC12 DPP10 DST DUSP1 DZIP3 ECI1 EEF1A1 EEF1G EEF2 EEF2KMT EFNA5 EFS EGFLAM EGR1 EIF1 EIF3F EIF3L ELOVL2 EMB EML4 ENAH EPB41 EPB41L2 EPHA2 EPHA8 EPS8 ERGIC3 ERI1 EZR FABP7 FAM107A FAM162A FAM171B FAM174B FAM78B FAU FBLN1 FBXO10 FBXO31 FDFT1 FLYWCH2 FMN1 FMN2 FOXO3 FRMPD1 FSD1L G3BP1 GABRG2 GADD45G GCSH GDAP1 GEM GJD2 GLCCI1 GNAI3 GNAS GNAT1 GNAT2 GNB4 GNG10 GOLM1 GOLPH3 GPC5 GPR160 GRAMD1C GRHL1 GRIK2 GRIP1 GRM6 GSG1L GSKIP GSTP1 GUK1 H1-2 H2AC25 H2AC6 H3-3B H4C11 H4C12 HDDC2 HIGD2A HMBS HMGA2 HNRNPA1 HOXA1 HPRT1 HS3ST3B1 HSBP1 HSD11B1L HSP90AB1 HSPD1 IER2 IER3IP1 IFI16 IFI27L2 IFT22 IFT57 IGFBPL1 IGSF21 IMPDH1 IMPG1 IMPG2 INA IRX6 ISL2 ISLR2 ISYNA1 ITGA4 ITSN1 JAM2 JUND KBTBD3 KCNV2 KCTD17 KIF19 KLHDC8B LBH LDHB LGALSL LGI4 LHX3 LIMK2 LINGO3 LMO3 LMO4 LRATD2 LRIT3 LRRC4C LSM4 LYPLA1 MAMLD1 MANF MAOA MAP1B MAP1LC3A MAP1LC3B MAP1LC3B2 MAP2 MAP4 MAP6 MCC MDH2 METTL9 MGLL MIEN1 MIF MIMS1 MLLT11 MMD MORN2 MPP4 MRLN MSANTD4 MSI1 MSR1 MT3 MTHFD1L MTHFD2L MTSS1 MUC19 MYCL MYCN MYDGF MYH10 MYO16 MYO9A MZT2A MZT2B NABP2 NAP1L1 NAV2 NCALD NCBP2 NDNF NDRG1 NDUFA1 NDUFB2 NDUFB9 NDUFS5 NDUFS8 NDUFV2 NEIL2 NEUROD1 NFIB NHP2 NIT2 NLRP1 NME1 NME2 NME5 NOB1 NPDC1 NPTX1 NPY1R NR2E3 NR4A1 NRL NRN1L NTM NUCB2 OGFOD1 OLA1 OLAH OLFM1 ORAI2 PACRG PACSIN1 PAFAH1B1 PAG1 PALMD PAQR4 PARD6A PBRM1 PBX1 PCARE PCBD1 PCSK1N PDC PDE1C PDE4DIP PDE6G PDE6H PDP1 PDZD11 PDZRN3 PEPD PFDN5 PGM3 PGP PGRMC1 PHACTR2 PHLDB2 PHPT1 PHTF1 PHYHIPL PITPNM1 PKDCC PKIG PLA2G4C PLEKHB1 PLPPR4 PLTP PNMA1 PNRC1 POLD2 POLR2L PPA1 PPIA PPIB PPM1D PPP1R14A PPT1 PRAF2 PRDM1 PRDX1 PRDX3 PRDX4 PRDX6 PRELID2 PRKAR2B PRPH2 PRUNE2 PRXL2A PSMB7 PTP4A3 PTPRK PTPRN PTPRN2 PTPRZ1 PYGB RABEPK RAF1 RAMP1 RAN RASD1 RAX RBP4 RCAN3 RCVRN RD3 REEP2 REEP5 RGS17 RHBDD2 RHOBTB1 ROBO2 ROM1 ROMO1 RP1 RPL10 RPL12 RPL13A RPL14 RPL15 RPL17 RPL18 RPL18A RPL19 RPL21 RPL23 RPL23A RPL29 RPL3 RPL30 RPL31 RPL34 RPL36A RPL39 RPL4 RPL5 RPL7 RPL7A RPL8 RPL9 RPS11 RPS12 RPS13 RPS14 RPS16 RPS19 RPS2 RPS20 RPS21 RPS25 RPS27 RPS27A RPS28 RPS29 RPS3 RPS3A RPS4X RPS5 RPS6 RPSA RRAD RRP7A RSPO1 RTN1 RXRG SALL3 SAMD11 SCRN1 SEC11C SELENOP SEMA3A SEMA6D SERP2 SERPINE2 SERPINF1 SET SEZ6 SEZ6L SH3BGRL SH3GL2 SIX3 SIX6 SKA2 SKAP2 SLAIN1 SLC17A5 SLC1A6 SLC24A2 SLC25A22 SLC25A5 SLC25A6 SLC29A3 SLC35F2 SLC38A1 SLC39A10 SLC40A1 SLC44A1 SLC4A8 SLC6A15 SLC6A17 SLC8A1 SLCO3A1 SMTN SNAP91 SNRPD1 SOX4 SOX6 SPAG16 SPATA6 SPECC1 SPINT2 SPON2 SPTSSA SRM SRRM2 SRSF5 SSBP4 SSR4 SSX2IP STC1 STMN1 STRA6 STRADB SULT1C4 SUMO3 SUSD2 SYK SYNE1 SYNE2 SYT1 SYT4 SYTL4 TAGLN3 TAL2 TBCB TCEAL8 TCTN1 TDRD7 TGFBR1 THRB THSD7A TIAM2 TIGAR TIMP1 TJP3 TLE1 TLE3 TLE5 TMEM130 TMEM14A TMEM38B TMEM54 TMEM91 TMSB4X TOMM5 TOMM7 TOX TPBG TPD52L1 TPI1 TPM1 TRAK2 TRAPPC1 TRAPPC6A TRIM2 TRIQK TSPAN13 TSPAN3 TSTD1 TTC8 TTN TUBA1A TUBA1B TUBA1C TUSC3 UBE2V1 UCHL1 UNC80 UQCC2 UQCR11 VOPP1 VXN WDR1 WDR54 WNT10A WSB1 WSCD1 WWC1 XTBD1 YAF2 YAP1 YBX1 YIF1B YWHAZ ZBTB20 ZDHHC2 ZFP36 ZFR2 ZNF385A ZNF480

Column: media-1.xlsx-Table_S7-Differentially_expressed_genes_for_low_resolution_early_rod_and_L_M_cone_clusters_ER_LM
Genes (610): ABCA1 ABCA4 ABHD12 ABHD14A ABHD15 ACAT1 ACOT7 ACTC1 ACYP2 ADHFE1 ADI1 ADISSP AIG1 AKAP13 ALG3 AMPD2 ANAPC13 ANP32B ANXA4 APBB1 APLP1 APMAP APOO APP APRT ARC ARL2 ARL6IP5 ARMC9 ASPM ATCAY ATF4 ATG10 ATOX1 ATP1B2 ATP2B1 ATP5F1A ATP5MC1 ATP5MC2 ATP5ME ATP5MG ATP6V0D1 ATP6V0E2 ATP6V1B1 ATP6V1B2 ATP6V1F ATP8A2 B3GAT2 B4GAT1 BAG1 BASP1 BAZ2B BBS2 BCL2L11 BEX1 BEX2 BEX3 BEX4 BSCL2 BTBD8 BTG1 C11orf96 C1QBP C1orf122 C1orf53 CA2 CABP2 CABP5 CANX CASZ1 CCDC141 CCDC60 CCDC74A CCDC82 CCDC88C CCNG2 CCNJL CCT3 CD200 CD63 CDKN1C CEP112 CERCAM CERKL CFAP36 CFL1 CHGA CHMP2A CITED4 CKAP4 CKMT1A CKMT1B CLTB CLXN CNGA3 CNGB1 CNTFR CNTN1 COL16A1 COMMD6 COTL1 COX6A1 COX7C CPLX2 CPLX3 CPLX4 CRABP2 CRB1 CRMP1 CRYBG3 CRYZ CS CSRNP3 CXADR CYCS CYFIP2 CYP27A1 DAND5 DAP3 DCT DCTD DDIT4 DDOST DDX17 DHRS7 DIPK1B DIXDC1 DLL3 DMAC1 DNAH14 DNAJA1 DNAJB11 DNAJC12 DPP10 DST DUSP1 DZIP3 ECI1 EEF1A1 EEF1G EEF2 EEF2KMT EFNA5 EFS EGFLAM EGR1 EIF1 EIF3F EIF3L ELOVL2 EMB EML4 ENAH EPB41 EPB41L2 EPHA2 EPHA8 EPS8 ERGIC3 ERI1 EZR FABP7 FAM107A FAM162A FAM171B FAM174B FAM78B FAU FBLN1 FBXO10 FBXO31 FDFT1 FLYWCH2 FMN1 FMN2 FOXO3 FRMPD1 FSD1L G3BP1 GABRG2 GADD45G GCSH GDAP1 GEM GJD2 GLCCI1 GNAI3 GNAS GNAT1 GNAT2 GNB4 GNG10 GOLM1 GOLPH3 GPC5 GPR160 GRAMD1C GRHL1 GRIK2 GRIP1 GRM6 GSG1L GSKIP GSTP1 GUK1 H1-2 H2AC25 H2AC6 H3-3B H4C11 H4C12 HDDC2 HIGD2A HMBS HMGA2 HNRNPA1 HOXA1 HPRT1 HS3ST3B1 HSBP1 HSD11B1L HSP90AB1 HSPD1 IER2 IER3IP1 IFI16 IFI27L2 IFT22 IFT57 IGFBPL1 IGSF21 IMPDH1 IMPG1 IMPG2 INA INTS13 IRX6 ISL2 ISLR2 ISYNA1 ITGA4 ITSN1 JAM2 JPT1 JUND KBTBD3 KCNV2 KCTD17 KIF19 KLHDC8B LBH LDHB LGALSL LGI4 LHX3 LIMK2 LINGO3 LMO3 LMO4 LRATD2 LRIT3 LRRC4C LSM4 LYPLA1 MAMLD1 MANF MAOA MAP1B MAP1LC3A MAP1LC3B MAP1LC3B2 MAP2 MAP4 MAP6 MCC MDH2 METTL9 MGLL MIEN1 MIF MIMS1 MLLT11 MMD MORN2 MPP4 MRLN MSANTD4 MSI1 MSR1 MT3 MTHFD1L MTHFD2L MTSS1 MUC19 MYCL MYCN MYDGF MYH10 MYO16 MYO9A MZT2A MZT2B NABP2 NAP1L1 NAV2 NCALD NCBP2 NDNF NDRG1 NDUFA1 NDUFB2 NDUFB9 NDUFS5 NDUFS8 NDUFV2 NEIL2 NEUROD1 NFIB NHP2 NIT2 NLRP1 NME1 NME2 NME5 NOB1 NPDC1 NPTX1 NPY1R NR2E3 NR4A1 NRL NRN1L NTM NUCB2 OGFOD1 OLA1 OLAH OLFM1 ORAI2 PACRG PACSIN1 PAFAH1B1 PAG1 PALM2AKAP2 PALMD PAQR4 PARD6A PBRM1 PBX1 PCARE PCBD1 PCSK1N PDC PDE1C PDE4DIP PDE6G PDE6H PDP1 PDZD11 PDZRN3 PEPD PFDN5 PGM3 PGP PGRMC1 PHACTR2 PHLDB2 PHPT1 PHTF1 PHYHIPL PITPNM1 PKDCC PKIG PLA2G4C PLEKHB1 PLPPR4 PLTP PNMA1 PNRC1 POLD2 POLR2L PPA1 PPIA PPIB PPM1D PPP1R14A PPT1 PRAF2 PRDM1 PRDX1 PRDX3 PRDX4 PRDX6 PRELID2 PRKAR2B PRPH2 PRUNE2 PRXL2A PSMB7 PTP4A3 PTPRK PTPRN PTPRN2 PTPRZ1 PYGB RABEPK RAF1 RAMP1 RAN RASD1 RAX RBP4 RCAN3 RCVRN RD3 REEP2 REEP5 RGS17 RHBDD2 RHOBTB1 ROBO2 ROM1 ROMO1 RP1 RPL10 RPL12 RPL13A RPL14 RPL15 RPL17 RPL18 RPL18A RPL19 RPL21 RPL23 RPL23A RPL29 RPL3 RPL30 RPL31 RPL34 RPL36A RPL39 RPL4 RPL5 RPL7 RPL7A RPL8 RPL9 RPS11 RPS12 RPS13 RPS14 RPS16 RPS19 RPS2 RPS20 RPS21 RPS25 RPS27 RPS27A RPS28 RPS29 RPS3 RPS3A RPS4X RPS5 RPS6 RPSA RRAD RRP7A RSPO1 RTN1 RXRG SALL3 SAMD11 SCRN1 SEC11C SELENOP SEMA3A SEMA6D SERP2 SERPINE2 SERPINF1 SET SEZ6 SEZ6L SH3BGRL SH3GL2 SIX3 SIX6 SKA2 SKAP2 SLAIN1 SLC17A5 SLC1A6 SLC24A2 SLC25A22 SLC25A5 SLC25A6 SLC29A3 SLC35F2 SLC38A1 SLC39A10 SLC40A1 SLC44A1 SLC4A8 SLC6A15 SLC6A17 SLC8A1 SLCO3A1 SMIM30 SMTN SNAP91 SNRPD1 SOX4 SOX6 SPAG16 SPATA6 SPECC1 SPINT2 SPON2 SPTSSA SRM SRRM2 SRSF5 SSBP4 SSR4 SSX2IP STC1 STMN1 STRA6 STRADB SULT1C4 SUMO3 SUSD2 SYK SYNE1 SYNE2 SYT1 SYT4 SYTL4 TAGLN3 TAL2 TBCB TCEAL8 TCTN1 TDRD7 TGFBR1 THRB THSD7A TIAM2 TIGAR TIMP1 TJP3 TLE1 TLE3 TLE5 TMEM130 TMEM14A TMEM38B TMEM54 TMEM91 TMSB4X TOMM5 TOMM7 TOX TPBG TPD52L1 TPI1 TPM1 TRAK2 TRAPPC1 TRAPPC6A TRIM2 TRIQK TSPAN13 TSPAN3 TSTD1 TTC8 TTN TUBA1A TUBA1B TUBA1C TUSC3 UBE2V1 UCHL1 UNC80 UQCC2 UQCR11 VOPP1 VXN WDR1 WDR54 WNT10A WSB1 WSCD1 WWC1 XTBD1 YAF2 YAP1 YBX1 YIF1B YWHAZ ZBTB20 ZDHHC2 ZFP36 ZFR2 ZNF385A ZNF480
